Source: Rummagene, which extracts columns of genes from supplementary tables. Genes are given as human symbols even where the study used another organism, and not in the table's order.

Genes (16): ABCG5 C1orf115 CA1 CHUK CRB1 EGFL6 F2RL1 IL33R KCNN2 PAQR5 PGPEP1 PIM3 RND2 SLC36A4 SORBS2 ST3GAL4
Column: wjps-2022-000547.nxml--Symbol
Caption: two datasets (including 11 upregulated and 5 downregulated genes) (figure 5B) are detailed in **table 2**  Characteristics of the 16 common differentially expressed mRNAsENSG00000133742ENSG00000110080ENSG00000137819ENSG00000115602ENSG00000164251ENSG00000080709ENSG00000180773ENSG00000198335ENSG00000154556ENSG00000134376ENSG00000213341ENSG00000138075ENSG00000162817ENSG00000198759ENSG00000108830ENSG00000130517

Genes (15): ABCG5 C1orf115 CA1 CHUK CRB1 EGFL6 F2RL1 IL33R KCNN2 PAQR5 PGPEP1 RND2 SLC36A4 SORBS2 ST3GAL4
Column: wjps-2022-000547.nxml--Ensembl

Paper: PMC10111925
